Source: Rummagene, which extracts columns of genes from supplementary tables. Genes are given as human symbols even where the study used another organism, and not in the table's order.

Genes (5): PPP6C, PPP2R2A, PPP2CA, PPP2CB, PPP2R1A
Column: 42003_2026_10700_MOESM2_ESM.pdf-28-PPP1CC

Genes (9): CXCL1, CDKN2A, CXCL8, SP6, CXCL10, TP53, CXCL9, IL6, CDKN1A
Column: 42003_2026_10700_MOESM5_ESM.xlsx-Fig_S1-Unnamed_8

Genes (10): GATA2, TEAD4, SOX2, POU5F1, MSX2, GATA3, ITGA6, NANOG, TFAP2C, SP6
Column: 42003_2026_10700_MOESM5_ESM.xlsx-Fig_S4-Unnamed_1

Genes (5): GATA2, MSX2, TFAP2C, GATA3, TEAD4
Column: 42003_2026_10700_MOESM5_ESM.xlsx-Fig_S4-Unnamed_10

Paper: PMC13778203
